Paper: PMC8845119
Gene lists read by software from the paper's tables and supplementary files (Rummagene). Names were converted to human gene symbols, whatever the organism studied; row order is not kept.

Column: oncotarget-13-28195-s003.xls-siRNA_Level-Unnamed_4
Genes (57): MRTFB, HP, ZNF780B, PRKCI, TRIAP1, PCM1, NR6A1, SLC35D2, SPPL3, SMAD3, TAF2, ARG1, DNAJB5, SOD1, TJP3, ACTA1, SYT13, HOXD11, SLC30A1, ZNF512B, RPUSD2, GBA3, TNF, LMO1, CST3, TRIM28, AHRR, KRTAP5-6, DONSON, BCL2L1, ADAMTS12, TOP1, SLC14A1, SYMPK, C1R, CHMP5, ATR, STAU1, IL1RN, UBE2H, TPRA1, STX12, LIG3, NRROS, BCAR1, RBM14, CDK16, RAB3B, KLK7, GLI2, WDTC1, YEATS4, SLC1A6, SENP5, ARID1A, SLC14A2, POLR2H

Column: oncotarget-13-28195-s003.xls-Gene_Level-Symbol
Genes (55): SLC14A1, KRTAP5-6, STX12, CST3, BCAR1, C1R, GLI2, ARG1, KLK7, ADAMTS12, DONSON, UBE2H, NR6A1, ZNF780B, RBM14, GBA3, MRTFB, ACTA1, IL1RN, SLC14A2, PRKCI, SMAD3, YEATS4, HOXD11, RPUSD2, SLC1A6, TRIAP1, TOP1, SLC30A1, WDTC1, LMO1, HP, SYT13, SLC35D2, STAU1, SYMPK, PCM1, TPRA1, LIG3, DNAJB5, SENP5, ATR, TAF2, ZNF512B, TNF, NRROS, TJP3, POLR2H, SPPL3, CHMP5, AHRR, BCL2L1, TRIM28, ARID1A, SOD1
